Paper: PMC7550350
Source: Rummagene, which extracts columns of genes from supplementary tables. Genes are given as human symbols even where the study used another organism, and not in the table's order.

Column: 41467_2020_18929_MOESM4_ESM.xlsx-A549_AKT1_to_Vector_sig-Supplementary_Data_1_Myr-AKT1-induced_genes_in_LAD_cells
Caption: Supplementary Dataset 1
Genes (1370): RAD21L1 BEST4 GINS3 HELLS SNCAIP GJA3 ACVRL1 GADL1 TICRR UBE2QL1 UBE2T FGB H4C15 SLC40A1 CNTD1 FOXS1 ZAR1 SPAAR SERPINE3 CALHM5 KCTD12 RASSF10 OGDHL PALMD CIP2A CC2D2B COL3A1 H4C4 MSC SAMD14 RPGRIP1 RASD2 LPAR5 CDCA2 CENPW MYO1G ALPG ITGB6 SMC1B AMTN H4C13 H3C11 AMN MUC19 SERPINA1 TIPE3 MR1 IGFLR1 RNF212 CDCA7L SPOCK1 PIWIL2 AICDA PBK MNS1 CHURC1-FNTB SPATA31H1 KLHDC1 CSF2 TMEM229B ADAM12 TF LAMC3 SYCP3 GSTA2 ARHGAP4 H2BC5 CIDEC RTKN2 EFEMP1 SUV39H1 VIL1 ALDOC ADTRP RAMACL ABCB4 FAM111B FMO5 CYP4F2 LGI4 ARMCX4 FGF7 ENPP3 ST14 ITGA11 PTPN22 CCDC183 IFITM10 ROS1 CAMK2N2 CLSPN HASPIN TMEM140 LBH ECM1 ITGB3 RTN4RL1 NLRP6 NECTIN4 WDHD1 MAFB RLN1 CFTR SELL HERC3 ZNF850 LAMB3 KIF20B FER1L6 SMIM10L2A COL17A1 PI3 PCLAF DEPDC1B CFAP47 GAD1 TAF9B AOX1 SKA3 SBSPON SMC2 GOLGA8S MCM6 UGT2B4 SPRY3 TERT ACKR3 CLDN2 LAMB4 APOL1 CD163L1 F13B NUDT10 C1S FHDC1 TP53INP2 EGR2 TMEM47 COL14A1 SOWAHB ESPL1 NMUR2 VILL SAXO4 GOLGA8O P2RX6 MARCOL PSMC3IP CRTAC1 CFH SELE SPINT1 APOE BRIP1 TCEAL8 GTSE1 DEPDC1 CRISP3 CCNF UGT2B10 MMP1 PLA1A ALOX5AP SLC4A9 SDS H4C9 TM4SF4 TLDC2 CEACAM5 CORO1A TAPBPL HNMT ANKRD40CL HMMR UNC13C PAPOLB NKAIN4 POLA2 GALNTL6 CPAMD8 MASP1 TROAP GABRA3 F5 CORO2A GPRC6A IL33 NFATC4 SERPINB7 CRABP1 EFNB1 SDCBP2 ABCA4 IL1A CNKSR1 SPTLC3 SLC6A14 H4C2 CENPP NCAPG LBHD2 GAS2 DAAM2 IGFBP7 AVIL SLC4A5 SAMD9L GPR19 RNF182 ZWILCH DLG3 ATP6V1G2 GPR158 IFI27 RASD1 PADI1 CDC25C S1PR1 ARHGAP11B MAP1LC3A TEDC2 RADIL NLRP7 CLCN1 CCDC160 TEKT5 RPS6KA2 ABI3BP IFIT1 UHRF1 CABP7 SPMIP5 PLA2G4C SLC9A4 ESPN ALB AFM NUTM2E CNR1 RAD51 VSTM4 GLDN FOLR1 LGALS9B XDH PCDH19 FLRT2 LDLRAD4 RUMY3 SKA1 SCEL LOC128125816 PLK1 NYNRIN RCAN2 TAFA1 CHRD MCM7 DGKI IQCN PRG4 OR1N2 CYP3A5 PDZK1 SHCBP1 HCST NCAPG2 CASP1 DCHS1 SLIT1 ANPEP FRMD5 CHSY3 CD70 ZNF114 PTPRB RP1 PDCD1LG2 ADGRF4 CST1 CENPE TGFBI LYNX1 MMP25 ABHD14A-ACY1 SIDT1 NPY4R DLK2 OIT3 H2BC10 STIL SMOC1 PIRT TCN1 PIP H2AC17 RFLNB ADAMTSL1 GINS2 FNDC5 TMEM95 KCNK7 ATAD2 ERBB3 ZNF418 PKD2L1 SEC14L6 C20orf202 PRR11 CENPS-CORT MB ST8SIA6 FOXM1 COL5A3 SLIT2 RUMY1 SLC28A1 SULT1B1 BATF2 C1R HSH2D SLC38A11 CPB1 FGG CDC6 PTGDS MELK STX19 CENPA HSD11B2 SGO2 IFITM1 LOC124902694 ANGPTL4 PCDH1 TYMP H2BC18 RNF128 RAPSN H2AC16 SYP CMPK2 APOBEC3B LDB3 RFC3 MND1 CFAP210 FGA NICOL1 CTSO ARHGEF6 FANCG VSTM2L OR1J2 SLC5A2 MAT1A IGFN1 GBP1 TAT TSPAN1 NOTUM H3C12 PDE1A COL5A1 CFHR1 PRDM12 RAD54L KNG1 MKI67 CCDC8 FXYD4 KLK10 SMIM10L2B RAD51AP1 HCK TBC1D3E HROB HHLA2 SMPX SELENOP KIF18B TLCD3B RASL11A CDC45 CCNB1 ADCY5 PALM3 RASSF4 AGT BST2 SULT1C2 HSFX1 COL11A1 ATAD5 ZMYND10 TMEM239 DNER KLF17 PDZD2 OR52H1 ZMAT1 CFB NPIPA8 SYT6 TIPIN SCN4B PCK1 SERPINA3 BPIFA1 RP1L1 CD274 H1-3 H3C10 GJC2 CREB3L1 ALKAL1 CYP1A1 KNDC1 BDKRB2 NDC80 TNFSF10 CENPM DDIAS DDIT4L ANLN WDR76 PCDH18 UNC5CL DEGS2 CARD14 RMI1 AURKA RNF175 CD72 SLC14A1 MTFR2 NTN5 TNFRSF14 CFHR2 SASS6 MCM10 CAPN5 SLCO2B1 PSG1 HSD11B1 SLC35F1 SCUBE2 TMT1A POTEF GLYATL2 RDH16 NANOS3 TRPM8 NPIPA7 TP63 OR51E2 CDH17 PCSK6 H2BC12 CENPI SLPI SPATA21 COL8A1 H2BC3 MUC13 IFIH1 ANO3 IFIT3 TXNDC2 GOLGA8N GOLGA8M PLXNB3 CENPK SEZ6L2 DMGDH MYBL2 USH1C SPARC ADSS1 COL4A6 ZNF790 H3C1 TMEFF2 CCBE1 DAPP1 PTH2R H2AC15 ITGA7 HTR2B SHC2 ITIH5 ADH4 FAXDC2 PHEX CPM CCNA2 SPEG C21orf58 PLAAT5 ZGRF1 CIMAP1B PGM2L1 CPB2 LOC728392 CLIC3 DSG4 C4B SERPINB3 DIO2 CECR2 KIF24 KIF11 MAD2L1 STING1 TMEM61 TSPAN7 ELANE CLCNKA GABRR2 GREM2 IL21R DCDC1 TRIP13 LRRC43 PARPBP APOA1 NECAB2 H1-4 TNFAIP6 SAMSN1 CLIC5 PLAAT4 XRCC3 RECQL4 H2BC21 ZNF385B CLVS2 TIMELESS MT1F HEY1 KIF23 CYP2C8 CCDC150 KIF2C ZEB2 PIEZO2 TNFRSF9 OASL PRRT4 AURKB ROR2 LMNB1 ZBTB7C TMEM54 CDC25A ZFP92 KIAA2012 PTPRR PLXNA4 KRTAP4-1 CSF3 ERICH4 GSDMC KCNJ15 EIF1AY N4BP2L1 CCDC80 CDH15 KRT19 TLR4 IGFBP3 SRPX2 CYP3A4 KCNF1 SNAI2 HK2 DEPP1 GPR87 DIAPH3 PIMREG CTSS ABAT FANCI SH2D2A KRT6B STC1 KCNJ5 LASP1NB H2AC20 C15orf62 CENPO TFF1 TTC39A GET1-SH3BGR E2F7 AKAP6 RFC5 COL28A1 LIG1 NRCAM NUF2 ZWINT TULP2 TLR10 TNNC2 FBXO43 ARHGDIB FCGBP FNDC11 MUC1 TIMP3 PPP1R3G E2F2 PIGR ORC6 GBP2 SIGLEC1 SCIN RXFP4 AOAH IL32 SERPINB11 FSIP2 CLDN4 TUBA1B RMI2 SLC25A19 B3GNT7 CIMIP2A RND1 KRT17 MYOCD IRF8 CD84 CIB4 RGS11 MT1X HAPLN2 TGFB2 SPINK13 TAC3 RBL1 MYCN MCM2 AGTR1 FOXD4L5 MX1 GAL3ST4 DMC1 SLC7A8 EPSTI1 DRC5 SLC51B SCARF1 TRPA1 SOX18 CEACAM7 IYD KNTC1 TGM2 CDK1 H2BC11 EXO1 CFD DHRS9 ISG15 PAG1 DSN1 FAM43A ERCC6L CYP26A1 FBLN7 BCL2L10 KLHL30 CYRIA ABCA8 G0S2 RERG RHBDL2 EPS8L3 MAJIN H2AC13 PKDCC UGT2A3 ORC1 CXCR4 PGM5 CFAP96 DNA2 TNC GCOM1 FANCB IFITM3 AUNIP GOLGA8R PTTG1 SLC5A10 SLC2A14 TSC22D3 SLC5A1 TPTE2 VWA5A PRDM13 SGO1 UGT1A1 KANK4 DACT1 GDA ESCO2 CHTF18 CAGE1 CENPF KBTBD8 AGR3 CDCA3 KNL1 EHF WASF3 NOX1 ATOSB SGK1 TMEM236 CCN4 GIPR GBP4 GINS4 KLRC1 RASGRP3 CATSPERH DNAH9 TG PCDH11X ADAMTSL3 ACOXL TCF19 WDR62 DHFR CRLF1 RRH MT1A FEN1 PRC1 CEP55 UGT2B7 TNNI3K NPTXR GRID2 GALNT9 H2AC21 CIMAP1C CISH ADGRV1 H3C2 PLCL1 CYP2C9 KCNK3 C8orf48 P4HA3 CGB7 INSYN1 CEACAM1 MMP11 TMEM191C SGCA MAF ARHGEF39 PKLR SLA SYT13 MX2 DAND5 C14orf39 H3C15 RHCG LHX2 CLDN7 FAM131B MPZL2 APOL3 PLEKHS1 MSTN UGT2B28 PRLR GOLGA7B IAPP TCAF2 B3GALT5 RBP4 WNT4 ENHO LGALS3BP STK32A SOX30 CCL5 ARHGEF37 ORM1 BIRC5 F2 MAP1A XAGE1A BRME1 TPX2 TLR5 UGT1A7 CDT1 TMEM178A AGR2 NEURL3 FGF14 TMC4 DRC7 RASA4 MYZAP FITM1 CXCL8 VCAM1 MCM4 PBLD LNX1 TMCC3 ZFR2 WNT6 SCNN1G POLQ MYBPC1 EDAR CES4A ANKRD22 BMP1 RPH3A AKR7L FMOD GRHL3 UPK3B INPP5D TMPRSS4 CD200R1L INSYN2B LBP PLCB2 TMEM154 HGF ANKRD24 TMEM26 TRIM73 ARRDC3 DNAJC15 HPX RARRES1 IFI44 SPNS2 SEMA3G CPN1 ZNF816 POLE DUOX2 TRMT9B GREM1 IRF6 ARL14 IDO1 H4C1 RUMY2 CKMT1A TM4SF20 ADGRF1 KIF22 SPC25 PKD1L1 LRRC32 H4C11 ARHGAP6 CFAP74 C4BPA FANCE MAP1LC3C ADGRE2 ACSL5 R3HDML CCNE2 CA9 FMNL3 PAPSS2 C5orf47 ZNF724 SATB1 GLUL NAV1 NEB COL22A1 PCDH10 NRXN1 TTK NCAM2 ZNF695 BPIFB1 KLKB1 ORM2 POC1A RTL8B WFIKKN1 LIPG CKAP2L NME9 GOLGA8J THBS2 MEIOB H2AC4 ERFE SERPINA5 INSL3 PARM1 ACHE PPP1R3C NTRK3 IL6 AQP1 TMEM163 GDF7 NDNF DCST2 PPP1R14D CTRC H2AC14 KHDRBS3 KIF15 TNFSF11 HMGA2 STUM ELAPOR1 GLRA3 HTR1B PGCKA1 SEPTIN4 H2AC11 TRO SYTL2 FBLN2 ANXA13 H2BC14 CATSPERB SKAP1 MXD3 H3C13 ASCL5 KCNE3 SACK1D GPR141 PSG4 CPE INCENP RASA4B GCGR FUT5 CENPS SLC6A12 KCNE4 KCNA2 BRCA1 BCL2L15 CLEC4E ADH6 TNXB GBP3 MCM5 FGD5 CD82 CXCL12 TMEM8B HP DOK5 DTL SARDH TXNIP BCAS1 NUP210L MEI1 B3GAT2 PIF1 TSPAN8 CDC20 CAMK4 OIP5 FILIP1L TDRD6 FANCD2 TPPP3 LYZ FAM47E SHC4 SLC15A2 MARCHF10 PTPRC H2BC15 GJB1 C5orf34 NRGN CES1 INHBE RAB39A SIX3 CDH16 HPCAL4 PIK3AP1 LGALS4 CCDC3 PCSK5 BLM RGL1 KLRC4 TNS1 GINS1 SEC16B KRT6A KCNJ3 SMIM1 CIMIP5 LDLRAD1 DLEC1 ALOX5 KIFC1 PLAAT2 UPK1A CDA CIT PIWIL4 KRT13 PAQR4 PRSS3 ERFL GPR132 NR1H4 PRIM1 CEP72 HTR1F NPY5R ACMSD IFI6 SELENBP1 MALRD1 TTPA GJB5 MBOAT4 ANTXRL ZNF367 CRYAB MCM3 ASF1B SPACDR AQP4 NHLH1 ACSL4 NFE2 AIF1L CLSTN2 CDKN1A IQGAP3 IL1R2 PLCD4 UNC13A H2AX ERVMER34-1 SLC44A5 E2F1 KLF8 HLA-B BUB1 CALY ELN DKK3 TC2N CALCR MMP28 STAB1 CAPN13 MUC3A MYO7B SCGN CDCA8 LIMA1 KIF26B KIF14 FBN1 FN1 CCNB2 VSNL1 PTGS1 ITIH2 RUMY4 SLCO1B1 POLE2 KLHDC8A ADH1C PCP2 NCAPH XRCC2 EGF WIPI1 SLCO1C1 ANO9 COL4A5 PEBP4 TMEM215 CDC42BPG RAMP3 DSCC1 HOXD9 NTF4 IRF7 MTSS1 SLC17A8 ANKFN1 DOK7 RASGRP2 C9orf50 WNT9B ATP5MF-PTCD1 ENKUR H2BC26 B3GALT4 JCHAIN TRAIP TOX OR51E1 PAPPA2 PRR15L RUFY4 ATP2C2 HAO1 RRM2 BTBD19 PLEKHG7 S100A9 E2F8 NME8 MCIDAS NUGGC MYO1A TNFSF14 UGT2B15 VNN1 KIF4A H3C3 FRY CD14 ANXA10 KLHL10 POPDC2 CD68 FNDC4 SERPINE1 CKS2 TYMS DNAH2 ANXA8 S100A14 PLA2G7 IL1B ESR2 IFIT2 SUCNR1 ADAM28 CBR3 UGT2B11 FANCA ENTPD1 PDE5A KRT20 RIBC2 DPP4 PSAPL1 SLC13A5 GCKR AZGP1 IFI16 RACGAP1 MAGED4B BRCA2 SEPTIN12 CDHR2 CITED4 SMIM36 ARHGAP11A PKHD1 MCF2 SLC24A3 OAS2 KCNU1 FAM184A LY6D DBF4B TM4SF5 SPNS3 RFX6 TMEM86A ZNF256 DNAH10 RSAD2 PLK4 BAAT DLL4 SLC44A4 KMO RADX CHAF1B IFI44L ZNF296 PKMYT1 PLIN1 PRR15 CDKN3 EVX1 IGFBP5 TCF24 CEACAM6 SLC5A9 TTLL6 SUSD4 LTB TUBAL3 CACNA2D3 EXOC3L2 SLC4A8 DHDH LRRC31 ENAM SMLR1 PLEKHG4B KCNE5 PLPPR4 GIMAP2 PDGFB UBA7 EME1 SPTSSB HRCT1 SHISAL1 CHRM3 CFHR5 PLCXD3 NEK2 BTG4 NPNT NEIL3 VNN2 CACNA1I WEE2 SYNDIG1 ZDHHC11B ACBD7 GK PDZK1IP1 LYNX1-SLURP2 ADAM19 KCNJ16 S100A5 KIF20A TFEC TRIM22 H3C7 TOP2A CENPH MROH2A SCN3A PDLIM4 NEK5 EBF3 CDYL2 TSPAN11 H2BC6 ALPI VAMP5 SLC6A4 RNASEH2A H2AC12 NOD2 SPAG5 GNG7 CENPU PDZRN4 ARHGAP19 NPY4R2 SFTPD OTOGL FBXO5 VTCN1 TK1 ELFN1 MMP7 PCSK1N UGT1A9 HLA-F ATP8B4 ZBED2 CFI SIRPB1 H2BC17 TEX15 UBD RNF180 EGLN3 LUM SHISAL2B MECOM SLC17A4 TSPOAP1 GRIN1 DPYS HMGB2 H2BC13 ITIH6 SERPINB4 STAC2 CPED1 GPER1 LRP1 FCGR2A USP6 TSTD1 MAGEA3 EFCAB10 KNSTRN CENPN MYBL1 PARP10 C3orf80 DLGAP5 ITGAX PAGE2B PLXNA3 TMEM45A RNF152 SUSD2 KLRC2 A1CF COL1A1 UBE2C ANGPTL2 TSPAN2 H2AC25 RASL12 SLC26A9 SLC6A3 H2BC4 FAM162B GLT8D2 HCLS1 RGS5 C4A FIGNL1 AZU1 CD36 CDH5 SPC24 NUDT1 PELI2 GRHL2 BUB1B GPD1 C6orf52 AKR1B15 CDCA5 SP7 SLCO1A2 ARRDC4 CHAF1A TNFSF15 NAT8 WNT5B PECAM1

Column: 41467_2020_18929_MOESM7_ESM.xlsx-SF1c-Unnamed_2
Genes (5): TWIST1 ZEB2 SNAI2 SNAI1 ZEB1

Column: 41467_2020_18929_MOESM7_ESM.xlsx-SF1g-Unnamed_2
Genes (6): TWIST1 ZEB2 IL6 SNAI1 ZEB1 SNAI2

Column: 41467_2020_18929_MOESM7_ESM.xlsx-SF3c-Unnamed_2; 41467_2020_18929_MOESM7_ESM.xlsx-SF3f-Unnamed_2
Genes (5): CDH1 ZEB1 CDH2 SNAI1 TWIST1
